Paper: PMC10544575
Source: Rummagene, which extracts columns of genes from supplementary tables. Genes are given as human symbols even where the study used another organism, and not in the table's order.

Column: fphar-14-1199548.nxml--CYP_isoform
Caption: According to the results in **Table 2**  The IC50 values on CYP450 in (−) NADPH or (+) NADPH with IC50 fold shift and inhibitory effects of vortioxetine on CYP450 in HLMs and RLMs(−) NADPHCYP3A4CYP2B6CYP2C8CYP2C9CYP2C19CYP2D6CYP3ACYP2BCYP2C-1CYP2C-2CYP2C-3CYP2D
Genes (6): CYP2B6 CYP2C19 CYP2C8 CYP2C9 CYP2D6 CYP3A4
